Source: Rummagene, which extracts columns of genes from supplementary tables. Genes are given as human symbols even where the study used another organism, and not in the table's order.

Genes (14): SOD1, PEPD, MDH1, LDHA, CNDP2, MPI, IDH1, IDH2, CAT, LDHB, H6PD, MDH2, PGM1, GPI
Column: gyx096.nxml--Locus
Caption: by Murphy et al. (1996). A total of 25 putative protein loci were resolved (**Table 2**)  Enzyme loci resolved in samples of Ototylomys and related tylomyine rodents by starch gel electrophoresis. E. C. = Enzyme Commission number. Buffer system 1 = Tris-citrate pH 8.0; 2 = Tris-citrate pH 6.7; 3 = Tris-HCl pH 8.5MDH1MDH2IDH1IDH2GPIAAT1AAT2PGM1LDHALDHBPNP-AMPIACON-2PGDHASOD1G6PDHaG3PDHaMDHPaFUMHaPEPAPEPB1PEPB2PEPDCATLAP

Paper: PMC5901089
